Paper: PMC11186871
Source: Rummagene, which extracts columns of genes from supplementary tables. Genes are given as human symbols even where the study used another organism, and not in the table's order.

Column: 428_2023_3603_MOESM1_ESM.xlsx-List1-Supplementary_Table_1_List_of_antibodies
Genes (6): BCOR BCORL1 HMGA2 IFITM1 MME PLAG1

Column: 428_2023_3603_MOESM2_ESM.xlsx-Significant_10-fold_change-Unnamed_1
Genes (129): ABLIM1 ACKR1 ACTG2 ADAM12 ADH1B ADIRF ALDH1A1 ALDH1B1 APOD ASB5 ATF3 BEX1 BMP2 BTNL9 C3 C7 CACNA1C CADM1 CAPN6 CAVIN2 CBLN4 CCL14 CD24 CDH2 CENPW CHI3L1 COL11A2 CPXM2 DCX DKK3 DPM3 DPT DSG2 EDNRB EFEMP1 EMCN FBLN2 FILIP1L FNDC1 FOSB GATA2 GIMAP5 GJB2 GPR22 GRIA2 GRPR H1-3 HMGA1 HSPA6 IGF2 IGFBP1 IGFBP6 IGFN1 IGSF3 INMT ITGBL1 ITIH5 KCNH1 KIF26B KLF2 LCN10 LEFTY2 LRRN1 MEST MEX3A MICAL2 MME MMP10 MMP11 MMP13 MMP16 MMP3 MXRA5 MYH11 MYH9 MYO15A NEXN NOSTRIN NPR1 NPTX2 NTRK3 OXTR PALMD PAPPA2 PCSK1 PDE11A PDK4 PDLIM3 PFKP PI15 PI16 PIGY PLAG1 PLVAP PPP4R4 PRL PRR16 PTHLH PTN PYURF RBP7 RGPD5 RIMS2 SCN7A SEMA3B SERTM1 SERTM2 SFRP1 SH3BGR SLC26A7 SLCO2A1 SMOC2 SORBS1 SPP1 STEAP4 STRA6 SYNM TAGLN TDO2 TES TFAP2C TMEM215 TNC TPM2 TPSAB1 TPSB2 U2AF1 VAMP5 ZCCHC12

Column: 428_2023_3603_MOESM2_ESM.xlsx-2-fold_change_all-Unnamed_0
Genes (1627): ABCA1 ABCC9 ABCG2 ABHD2 ABI3BP ABLIM1 ACACB ACKR1 ACOT9 ACSL4 ACTA2 ACTB ACTC1 ACTG2 ACTN1 ACTN4 ACVRL1 ADA2 ADAM12 ADAM19 ADAMTS1 ADAMTS2 ADAMTS9 ADAMTSL4 ADCY3 ADD3 ADGRB3 ADGRE5 ADGRF5 ADGRL4 ADH1B ADIRF ADISSP ADRA2C AEBP1 AFDN AGER AGRN AHI1 AHNAK AIF1 AIP AKAP12 AKNA AKT2 ALAS1 ALCAM ALDH1A1 ALDH1A2 ALDH1B1 ALDH3A2 ALDOA ALG13 ALG2 AMOTL2 ANAPC4 ANAPC5 ANGPTL1 ANGPTL2 ANKRA2 ANKRD10 ANKRD36B ANO1 ANO6 ANXA1 ANXA6 AOC3 AP2M1 APCDD1 APEX1 APOBEC3C APOD APOL1 APOL3 APOL6 APOLD1 APP AQP1 AR ARF4 ARFGAP1 ARHGAP1 ARHGAP31 ARHGAP42 ARHGDIB ARHGEF10 ARHGEF25 ARHGEF40 ARHGEF6 ARID5A ARL2 ARL4A ARL4D ARL5B ARLN ASAP3 ASB5 ASF1A ASPN ASS1 ATF3 ATL3 ATM ATP1B1 ATP2B1 ATP2B4 ATP5ME ATP5MF ATP8B4 ATPSCKMT ATR ATRNL1 AUH AVPR1A AXIN2 B3GLCT B3GNT2 BAG2 BAG3 BCAM BCAT1 BCL2 BCL6 BCL7B BEX1 BEX4 BGN BHLHE41 BLOC1S1 BMERB1 BMF BMP2 BNC2 BST2 BTG1 BTG2 BTNL9 BZW2 C11orf68 C11orf96 C12orf75 C1QC C1R C1S C1orf198 C1orf216 C1orf54 C2CD5 C3 C3orf70 C7 CA12 CACNA1C CADM1 CADPS2 CALCOCO2 CALCRL CALD1 CALHM2 CALU CAMK2G CAMK2N1 CAMKK1 CAND1 CAP1 CAP2 CAPN1 CAPN6 CAPNS1 CAPZB CASP4 CASQ2 CAT CAV1 CAV2 CAVIN1 CAVIN2 CAVIN3 CBLN1 CBLN4 CBR4 CBX7 CBY1 CCDC107 CCDC124 CCDC144A CCDC171 CCDC6 CCDC69 CCDC71L CCDC80 CCDC91 CCDC9B CCL14 CCL2 CCL21 CCN1 CCN2 CCNC CCNH CCNL1 CD151 CD200 CD24 CD34 CD44 CD63 CD68 CD69 CD74 CD93 CD99L2 CDC25B CDC26 CDC37 CDC42EP1 CDC42EP3 CDH11 CDH13 CDH2 CDH5 CDK16 CDK17 CDKN1A CDKN1C CDON CDR2 CEBPB CEBPD CENPW CEP170 CEP95 CES1 CFH CFL1 CFL2 CFLAR CGNL1 CHI3L1 CHMP3 CHORDC1 CHP1 CHPF2 CHRDL2 CHST11 CIC CILP CITED2 CKB CLCF1 CLDN15 CLEC14A CLEC2B CLIC1 CLIC4 CLIP1 CLIP3 CLSTN1 CLTB CLU CMKLR1 CMPK2 CNN1 CNN2 CNOT11 CNOT9 CNTROB COL11A2 COL12A1 COL14A1 COL15A1 COL21A1 COL27A1 COL3A1 COL4A1 COL4A2 COL4A5 COL4A6 COL6A3 COL7A1 COLEC12 COMMD3-BMI1 COPS6 COPS8 COQ5 COX17 COX5B COX6C COX7A1 COX7A2 COXFA4L2 CPA3 CPE CPEB2 CPED1 CPQ CPSF6 CPT1A CPXM1 CPXM2 CRABP2 CRACD CRIM1 CRIP2 CRISPLD2 CRMP1 CRY2 CRYZ CSF1 CSNK1E CSRNP1 CSRP1 CSRP2 CST3 CSTF2T CTBP2 CTHRC1 CTNNAL1 CTNNB1 CTSG CTSK CTSS CTSZ CTTNBP2NL CTXN1 CUL7 CYB5R3 CYBRD1 CYP1B1 CYRIA CYSTM1 DAAM1 DACT1 DAG1 DAPK3 DAPP1 DBN1 DBNDD2 DCAF13 DCBLD2 DCN DCTN1 DCX DDAH1 DDIT4 DDIT4L DDR1 DDRGK1 DDX39B DEPTOR DERL2 DES DGKH DGKI DHX58 DIO2 DIPK1A DIPK2B DIS3L2 DKK3 DLG4 DLGAP4 DMD DNAJA4 DNAJB1 DNAJB2 DNAJB4 DNAJB5 DNAJC30 DNAJC8 DNAJC9 DNMBP DOCK9 DPM3 DPP6 DPT DPYSL2 DPYSL3 DRAP1 DSG2 DST DSTN DTWD1 DUSP1 DUSP5 DUT DYNC2H1 DYNLT3 DYRK2 DYRK3 EAPP EBNA1BP2 ECE1 ECH1 ECSCR EDA2R EDNRB EEF2K EEIG1 EFEMP1 EFEMP2 EFHD1 EFNB2 EFS EGR1 EGR2 EGR3 EHD2 EID3 EIF3G EIF4G3 ELAVL1 ELF1 ELN EMCN EMILIN2 EMP1 EMP2 EMP3 EMX2 ENAH ENDOD1 ENG ENGASE ENOSF1 ENTPD1 EPAS1 EPB41L2 EPHB4 EPHX1 ERBB2 ERF ERN1 ERRFI1 ERV3-1 ESAM ESR1 ESYT1 ETFB ETFDH ETS1 EXOC1 EXOSC2 EXOSC3 EZR F2RL2 FABP3 FADS1 FAM131B FAM133B FAM167B FAM177A1 FAM20A FAM43A FAN1 FAP FASTKD2 FAT1 FBLN1 FBLN2 FBLN5 FBN2 FBXL22 FCGR3A FGD5 FGD6 FGF2 FGF7 FGFR2 FGL2 FHL1 FIBIN FILIP1 FILIP1L FIS1 FKBP2 FKBP9 FLNA FLNC FLOT2 FLT1 FMOD FNDC1 FNIP1 FOS FOSB FOXO1 FOXP4 FRZB FSTL1 FTH1 FYCO1 FZD4 GABARAPL2 GABRE GADD45A GADD45B GADD45G GALNT2 GAPDH GAR1 GAS6 GATA2 GATA6 GBP1 GBP2 GBP4 GDAP1 GEM GFPT1 GFPT2 GIGYF1 GIMAP1-GIMAP5 GIMAP2 GIMAP4 GIMAP5 GIMAP6 GIMAP7 GIMAP8 GJB2 GK GKAP1 GLB1L2 GLIPR2 GMPR GNA14 GNAI2 GNB1 GNB4 GNG10 GNG11 GNL3 GNPTG GOLGA8B GOLT1B GPATCH8 GPBP1 GPC4 GPCPD1 GPNMB GPR161 GPR22 GPRASP1 GPRASP2 GPX3 GREM2 GRIA2 GRIPAP1 GRK2 GRK3 GRPR GSDMB GSN GSTA4 GSTO1 GTF2H2C GTF3A GUCY1A1 GUCY1A2 GUK1 GXYLT2 GYPC H1-3 H2AC19 H2AC20 H2AZ1 H3-3A H3-7 H4C11 H4C14 H4C15 H4C16 H4C2 H4C3 H4C4 H4C8 HAUS6 HCLS1 HDAC4 HEG1 HELZ2 HEMK2 HERC6 HES1 HES6 HEXB HEYL HIC1 HIF3A HLA-A HLA-C HLA-DRB1 HLA-DRB5 HLA-E HLF HMCN2 HMGA1 HMGB2 HMGN5 HNRNPA0 HNRNPA2B1 HOMER1 HOXA10 HOXA13 HOXA9 HOXD11 HOXD9 HPGD HSD17B6 HSP90AA1 HSPA12B HSPA1A HSPA1B HSPA2 HSPA5 HSPA6 HSPB1 HSPB6 HSPB7 HSPB8 HSPG2 HSPH1 HYAL2 HYOU1 HYPK ID1 ID3 ID4 IER2 IER3 IER5 IFFO2 IFI27L2 IFI35 IFI44 IFI44L IFI6 IFIH1 IFIT1 IFIT2 IFIT3 IFITM1 IFITM2 IFITM3 IFT88 IGF1 IGF2 IGFBP1 IGFBP2 IGFBP3 IGFBP4 IGFBP5 IGFBP6 IGFBP7 IGFN1 IGSF3 IK IL11RA IL33R ILK ILKAP INAFM1 INHBA INMT INTS6 IRAG1 IRAK1 IREB2 IRF7 IRS1 IRS2 ISG15 ISLR ISOC1 ITGA1 ITGA11 ITGA5 ITGA6 ITGA7 ITGA9 ITGAV ITGB1 ITGB5 ITGB8 ITGBL1 ITIH5 ITM2B ITPR1 ITPR2 JAG1 JPH1 JPH2 JUN JUNB JUND KANSL2 KCNAB3 KCNE4 KCNH1 KCNMA1 KCNMB1 KCTD12 KCTD3 KCTD7 KDM4B KDM5C KDM6A KDM6B KDR KHDC4 KIF13A KIF13B KIF1C KIF26B KIF5C KIT KITLG KLF11 KLF2 KLF4 KLF9 KLHL13 KLHL15 KLHL22 KLHL24 KMT5A KPNA4 KSR1 L3MBTL3 LAMA2 LAMA3 LAMA4 LAMA5 LAMB2 LAMTOR5 LAP3 LATS2 LBH LCN10 LDB1 LDB2 LDLR LDLRAD3 LEFTY2 LEO1 LGALS1 LGALS3 LGALS3BP LGALS9 LGI2 LHFPL2 LHFPL6 LIFR LIMA1 LIMK1 LIMS1 LIMS2 LIN7A LMCD1 LMNA LMO2 LMOD1 LOC100129098 LOC112268458 LOC728392 LONRF2 LPAR6 LPCAT2 LPP LRPAP1 LRRC2 LRRFIP1 LRRFIP2 LRRK2 LRRN1 LTBP1 LTBP4 LTN1 LUM LY6E LYVE1 MACF1 MAFB MAFK MAGED4B MALL MAML3 MAN2A1 MANF MAOA MAOB MAP1A MAP1B MAP3K11 MAP4K4 MAP4K5 MAP7D1 MAPK3 MAPK8IP3 MARCHF6 MARCKSL1 MASP1 MAU2 MB21D2 MBNL1 MBNL2 MBOAT1 MBTD1 MCAM MCC MCM7 MDM2 MEF2C MEST METAP1 METTL17 METTL2B MEX3A MEX3B MEX3D MFAP2 MFGE8 MFSD12 MGP MGST3 MICA MICAL2 MICU3 MIDEAS MIER3 MIF MINDY2 MKNK2 MLKL MLPH MME MMP10 MMP11 MMP13 MMP14 MMP16 MMP2 MMP3 MMRN2 MOB2 MOSPD1 MOXD1 MPLKIP MRC1 MRPL18 MRPL33 MRPL39 MRPL41 MRPS31 MRPS35 MS4A2 MSANTD2 MSANTD3-TMEFF1 MSL1 MSN MSRB3 MT2A MTF2 MTSS2 MTUS1 MVP MX1 MX2 MXRA5 MXRA7 MYADM MYC MYH10 MYH11 MYH9 MYL12A MYL9 MYLK MYNN MYO15A MYO18A MYO1C MYO1D MYO1E MYOF MYZAP N4BP2 NAA15 NAA16 NAA25 NAALAD2 NABP1 NACC2 NAMPT NAPA NAV2 NAXD NBL1 NCKAP5L NDN NDRG1 NDRG4 NDUFB8 NDUFB9 NDUFS6 NELFE NENF NEURL1 NEXN NFASC NFATC4 NFIA NFIB NFIL3 NFKBIA NFKBIZ NHERF2 NHS NIBAN1 NID1 NID2 NIN NIPSNAP3A NKD1 NKTR NLGN2 NLRP1 NME2 NMI NOL3 NOL7 NOP9 NOSTRIN NOTCH2NLB NOTCH3 NOTCH4 NPC1 NPIPB11 NPR1 NPR2 NPTN NPTX2 NPTXR NR1H2 NR3C1 NR4A1 NR4A2 NRAS NREP NRP2 NT5DC3 NT5E NTN1 NTRK3 NUCB1 NUDC NUDT3 NUP88 NUPR1 OAS1 OAS2 OAS3 OASL OBSL1 ODF2L OGFR OGN OPTN ORMDL1 ORMDL3 OSTC OTUD1 OXTR P4HA2 P4HA3 PACSIN2 PAGR1 PAICS PAK3 PALLD PALM2AKAP2 PALMD PAM PAN3 PANK3 PAPLN PAPPA PAPPA2 PARM1 PARP10 PARP2 PARP6 PARVA PAWR PAXBP1 PCDH20 PCDHB5 PCDHGA11 PCDHGA9 PCDHGB1 PCDHGB2 PCDHGB6 PCDHGB7 PCID2 PCOLCE PCP4 PCSK1 PCYOX1 PDE10A PDE11A PDE5A PDE7B PDGFA PDGFC PDGFD PDK4 PDLIM1 PDLIM3 PDLIM5 PDLIM7 PDS5B PEA15 PECAM1 PEG3 PER1 PFDN2 PFKFB3 PFKL PFKP PGM2L1 PGM3 PGM5 PGR PHACTR2 PHF11 PHIP PHLDA1 PHLDB2 PI15 PI16 PIAS1 PIEZO1 PIGT PIGY PIK3R1 PIK3R3 PIK3R4 PIM1 PIN1 PINK1 PITPNB PKD2 PKIG PKM PKN1 PLAAT4 PLAG1 PLBD2 PLEC PLEKHA4 PLEKHA5 PLEKHO2 PLN PLOD2 PLOD3 PLP1 PLP2 PLPP1 PLPP3 PLS3 PLSCR4 PLVAP PLXDC2 PMF1 PMP22 PNMA1 PNRC2 PODN PODXL POLR3F POLR3GL POSTN PPFIBP1 PPHLN1 PPIC PPM1D PPP1R12B PPP1R14A PPP1R3B PPP1R3C PPP1R9B PPP4R4 PRDM1 PRDM2 PRELP PRKCA PRKCH PRKD1 PRKG1 PRL PRLR PROCR PROS1 PRPF3 PRPF39 PRPS1 PRR16 PRRX1 PRSS23 PSD3 PSMB8 PSMB9 PSMC3 PSMD10 PSMD4 PSME1 PSPC1 PTCD3 PTGDS PTGER2 PTGIS PTH1R PTHLH PTK7 PTMA PTMS PTN PTPN1 PTPN11 PTPN21 PTPRB PTPRD PTPRF PTPRG PTPRU PTTG1IP PWWP3B PYCR2 PYURF RAB11B RAB23 RAB5C RAB5IF RABGGTB RAD51B RAI14 RAI2 RALB RAMP2 RAMP3 RAP2C RARG RARRES2 RASA3 RASA4B RASL11B RASSF2 RASSF3 RBBP4 RBCK1 RBM39 RBM42 RBM4B RBMS3 RBP7 RBPMS RBPMS2 RCAN1 RCC1 RCC2 RCOR3 RDH10 RDX RERG RERGL REV3L RGCC RGL1 RGPD5 RGPD6 RGS1 RGS2 RGS4 RGS5 RHOB RHOBTB1 RHOBTB3 RHOC RHOU RIGI RILPL2 RIMS2 RIN2 RIPOR2 RNASE1 RNASEK RNF115 RNF133 RNF144A RNF144B RNF148 RNF19B ROBO1 ROR2 RPAIN RPL11 RPL22 RPL3 RPL35 RPL35A RPL37 RPL39 RPL8 RPL9 RPRM RPS11 RPS15 RPS17 RPS2 RSAD2 RSPO3 RSU1 RTL8C RTP4 RUNX1 S100A10 S100A11 S100A4 S100A6 S1PR1 S1PR3 SALL1 SAMD4A SAMD9 SAMD9L SAMHD1 SART1 SASH1 SATB2 SAXO6 SBSPON SCARA3 SCD SCN7A SCPEP1 SCRN1 SDC3 SDF4 SEC11C SECISBP2 SELE SELENBP1 SELENOI SELENOM SELENON SELENOP SELENOW SEMA3B SEMA3C SEMA4C SEMA5A SENP7 SEPTIN11 SERINC5 SERPINB6 SERPING1 SERTM1 SERTM2 SFRP1 SFRP4 SFXN3 SGCB SGMS2 SH3BGR SH3BGRL2 SH3BGRL3 SH3D19 SH3PXD2B SHANK3 SHFL SHISAL1 SHLD2 SIAH2 SIL1 SIPA1L2 SKA2 SLC22A17 SLC25A23 SLC25A25 SLC25A5 SLC26A7 SLC2A11 SLC30A5 SLC35D1 SLC35H1 SLC38A1 SLC38A2 SLC39A6 SLC39A8 SLC40A1 SLC44A2 SLC4A7 SLC5A3 SLC7A1 SLC8A1 SLCO2A1 SLF2 SLFN5 SLIT2 SLIT3 SLK SLMAP SMAD1 SMAD3 SMAP2 SMARCA2 SMARCAD1 SMARCB1 SMIM26 SMIM29 SMN1 SMOC2 SMOX SMTN SNCA SNCAIP SNED1 SNN SNRK SNX21 SOCS3 SOCS5 SOD2 SOD3 SORBS1 SORBS3 SORT1 SOX13 SOX4 SOX5 SP100 SP110 SPACA6 SPARC SPARCL1 SPCS3 SPIN1 SPIN3 SPOCK1 SPON1 SPON2 SPP1 SPRY1 SPSB1 SPTAN1 SPTBN1 SQOR SRGN SRP14 SRPX SRRM2 SRSF1 SRSF4 SRSF6 SSPN SSR2 SSU72 ST13 ST3GAL1 STAB1 STARD5 STAT5A STBD1 STEAP4 STIM1 STING1 STK26 STK36 STK38L STRA6 STRADB STUB1 STX12 STXBP1 SULF1 SUN2 SVEP1 SWAP70 SYF2 SYNC SYNE2 SYNM SYNPO SYNPO2 SYTL4 TACR2 TAGLN TAMM41 TAPBP TAS2R19 TAS2R20 TAS2R3 TAS2R30 TAS2R4 TCEAL3 TCEAL4 TCEAL5 TCF23 TCF3 TCF4 TCIM TDG TDO2 TDRD7 TEAD2 TEK TENT5A TES TEX10 TFAP2C TFAP4 TFPI TFRC TGFB1I1 TGFB2 TGFB3 TGFBI TGFBR2 THADA THBS1 THBS2 THBS4 THOC1 THSD4 THY1 TIA1 TIGD7 TIMP3 TINAGL1 TINF2 TIPARP TIPE3 TJP1 TK2 TLCD5 TLE1 TLE2 TLE4 TLN1 TM4SF1 TMBIM1 TMED2 TMEM100 TMEM109 TMEM123 TMEM132A TMEM140 TMEM167A TMEM200B TMEM215 TMEM39A TMEM43 TMEM47 TMEM50A TMEM63A TMEM65 TMOD3 TMSB10 TMSB4X TMT1A TNC TNFRSF21 TNFSF10 TNS1 TNS2 TNXB TP53BP1 TP53INP1 TPM1 TPM2 TPM4 TPP1 TPSAB1 TPSB2 TRA2B TRANK1 TRAPPC4 TRIB1 TRIB2 TRIM21 TRIM47 TRIM52 TRIM63 TRIR TRIT1 TRMT11 TRMT13 TRPC1 TRPC4 TRPS1 TSC22D3 TSHZ2 TSPAN2 TSPAN7 TSR3 TTC1 TTLL3 TTYH3 TUB TUBA1B TUBB2A TUBB3 TUBB4B TWIST1 TWIST2 TWSG1 TXN TXNIP TXNRD1 TYMP TYW1 U2AF1 U2SURP UACA UBA7 UBAC1 UBALD2 UBB UBE2E3 UBE2F UBE2L3 UBE2L6 UBR4 UBXN1 UCHL1 UFM1 UGCG UGP2 UHRF2 UNC45A UNK USP18 USP25 USP40 USP53 UTRN VAMP5 VANGL2 VASP VAT1 VAT1L VAV3 VCAM1 VCAN VCL VEGFA VGLL3 VGLL4 VIM VMP1 VWA1 VWF WARS1 WASF2 WDFY2 WDR1 WDR19 WDR35 WDR74 WFS1 WHRN WIPF1 WIPI1 XAF1 XRCC6 YBX1 YWHAH ZBED3 ZBED5 ZBED6 ZBTB16 ZBTB26 ZCCHC12 ZCCHC14 ZDHHC14 ZEB2 ZFAND5 ZFP36 ZFP36L1 ZFYVE16 ZFYVE26 ZMAT3 ZMIZ1 ZMYM2 ZNF10 ZNF117 ZNF154 ZNF189 ZNF207 ZNF22 ZNF248 ZNF254 ZNF266 ZNF281 ZNF3 ZNF417 ZNF418 ZNF44 ZNF483 ZNF516 ZNF518A ZNF544 ZNF548 ZNF559 ZNF586 ZNF587 ZNF587B ZNF704 ZNF706 ZNF711 ZNF740 ZNF776 ZNF783 ZNF814 ZNFX1 ZRANB2 ZYX
